Paper: PMC12628181
Source: Rummagene, which extracts columns of genes from supplementary tables. Genes are given as human symbols even where the study used another organism, and not in the table's order.

Column: mmc1.pdf-1-IFI30; mmc2.pdf-3-IFI30
Genes (12): CCL2, ATF3, CSF1R, CCL8, ARG1, CCL5, CCL13, GAPDH, CCL20, RPL30, CCL3, CCL22
